Paper: PMC9674662
Gene lists read by software from the paper's tables and supplementary files (Rummagene). Names were converted to human gene symbols, whatever the organism studied; row order is not kept.

Column: 41419_2022_5412_MOESM8_ESM.xlsx-Sheet1-TFs
Caption: were found. Among them, JUND had the highest co-expression relationship with GPX4 (Additional file **1**)  Table S1
Genes (38): E2F1 THRB AR SRY ATF3 VDR ESR1 TFAP2A JUND STAT5A CEBPA POU2F2 CEBPB USF2 STAT4 TBP GATA2 HOXD10 NF1 XBP1 TCF4 S100A6 JUN NFIB FOXA1 FOXP3 GATA1 YY1 GTF2I GATA3 FOXO4 LEF1 HOXD9 RXRA IRF2 HNF1B STAT1 IRF1

Column: 41419_2022_5412_MOESM9_ESM.xlsx-Sheet1-GENE
Caption: from Takara (Shiga, Japan). The primer sequences used for RT-qPCR are listed in Table S**2**  Table S2
Genes (7): GSK3B DKK1 CD38 PIK3CG PRKCA GPX4 FKBP4
